Paper: PMC7469420
Gene lists read by software from the paper's tables and supplementary files (Rummagene). Names were converted to human gene symbols, whatever the organism studied; row order is not kept.

Column: 12967_2020_2500_MOESM3_ESM.xlsx-Upregulated_2fold-Gene_ID
Caption: a relatively large effect on overall gene expression with 24.5% of the active transcriptome (**3**)  Additional file 3: Table S2. Deregulated gene expression in ΔSTAG2 versus STAG2-WT cells
Genes (130): ABI2, ANKRD50, ANKRD63, ASPHD1, ASPRV1, ATP8B3, AVIL, BORCS6, C10orf143, C8orf88, CAPN15, CARD9, CARMIL1, CCDC102B, CCNYL1, CD14, CD82, CEACAM19, CHKB, CLU, CNEP1R1, COMMD7, COPS8, DGAT2, DGCR6, DNAJB14, DPYSL4, DSC2, DTNB, DYRK2, EDEM2, EIF5A2, ESS2, EVI5, EXOG, FBXL8, FLAD1, FMN1, FSIP1, GBP3, GNG4, GPBAR1, GRAMD1A, HNF4G, HPCAL1, IFFO2, IL11RA, IL2RG, IL3RA, ISG15, ITPRIPL1, KCNK5, KNOP1, KPTN, L3MBTL3, LHX6, LPL, LRP6, LRRC39, LST1, LYRM9, MAP3K5, MAPK13, MCRIP2, MRPS9, MTFMT, MUC19, NDST3, NOMO3, NOTCH4, NUP62CL, ODF2, OPHN1, OR52K2, P2RY11, PBX2, PCBD1, PDGFC, PGBD4, PHTF2, PICK1, PLD1, PMPCA, POLR1H, PPM1H, PTCH1, RETREG3, RGS9BP, RIBC2, RIDA, SAT1, SCHIP1, SDC3, SDF2L1, SDHAF2, SIAH2, SLC9A9, SLX4, SMIM10L2A, SNAPC1, SPATA24, SPRY3, STN1, SYNJ2BP, TBC1D32, TDRD12, TENT5C, TFAP2E, THNSL2, TM2D2, TMEM182, TMEM234, TMEM258, TMTC4, TNFSF12, TPK1, TTN, U2AF1L4, UGCG, UPF3B, WBP4, WRNIP1, ZC3H8, ZER1, ZFAND3, ZFP36L1, ZNF225, ZNF239, ZNF813, ZNF90

Column: 12967_2020_2500_MOESM3_ESM.xlsx-Upregulated_2fold-Gene_name
Caption: a relatively large effect on overall gene expression with 24.5% of the active transcriptome (**3**)  Additional file 3: Table S2. Deregulated gene expression in ΔSTAG2 versus STAG2-WT cells
Genes (196): ABCA6, ACKR2, ADGRL2, AGRN, AJUBA, ALPK3, ANK2, ANKRD31, ANXA1, ANXA2R, APBA1, ARAP2, ARAP3, ARHGAP22, ARHGAP5, ARHGEF17, ARHGEF25, ARRDC3, ATF3, ATP6V0A1, B4GALNT1, BBX, BCL3, BICC1, BMF, CADPS2, CAND2, CARD11, CCDC9B, CCPG1, CD163, CDC42EP2, CDH24, CDKN2C, CFH, CHRM4, CKB, CMYA5, CNTN4, COL27A1, COL6A2, COL8A2, CPEB2, CPED1, CSPG4, CTSV, CTXN1, CYB5R2, CYP1B1, CYTIP, DNAH10, DST, DTX3, E2F5, EEF1A2, ETV1, ETV5, F2RL3, FAM184A, FAM227A, FARP1, FERMT2, FHL1, FOSB, FOXO1, FOXP2, FPGT-TNNI3K, FSD1, FZD6, FZD8, GATM, GJC1, GNG12, GNG4, GPR153, GPR183, GPR63, GPR65, GPR85, GSDME, GZMA, HBEGF, HEBP2, HERC5, HOXA3, HOXA5, HOXA6, HOXA7, HS3ST4, HSD11B1, ICAM1, IDS, IGF2BP1, IGSF3, IL10RA, IL1B, IL7R, IPCEF1, IQGAP2, ISM1, ITGA2B, KCNN2, KCNQ5, KDM6B, KIF1A, KLHL13, KYNU, L3MBTL4, LIMA1, LMTK1, LRP1, MAPK11, MED12L, MEI1, MELTF, MLF1, MMP25, MORC4, MS4A6A, MTCL1, NBEA, NECTIN4, NFKB2, NR4A1, NRIP1, PAM, PCDH9, PDLIM1, PFN2, PHF21B, PLA2G2C, PLB1, PLCL1, PLEKHA5, PLEKHG4, PLPP3, PPM1H, PPM1M, PPP1R27, PROK2, PRTG, PTH1R, PTPRU, PYGO1, RERE, RHOBTB1, RNF208, S100A8, SCAMP5, SCD5, SEPTIN11, SFRP2, SH2D3C, SLC12A3, SLC37A2, SLC44A2, SLC6A12, SLC7A2, SNED1, SP9, SPATA6, SPHK1, SPINT1, ST6GAL1, STOM, SULT1B1, SYNE2, TCEA3, TESPA1, TGFB3, TGFBI, TGIF1, TLR1, TMEM218, TNN, TP53I11, TP63, TRAPPC9, TRIB1, TRIM71, TRIO, TSHZ1, TTC39B, TTYH2, VENTX, WDR17, WIPF1, WLS, YAP1, ZCCHC2, ZDBF2, ZFHX2, ZIC1, ZNF239, ZNF483, ZSWIM6

Column: 12967_2020_2500_MOESM3_ESM.xlsx-Downregulated_2fold-Gene_ID
Caption: a relatively large effect on overall gene expression with 24.5% of the active transcriptome (**3**)  Additional file 3: Table S2. Deregulated gene expression in ΔSTAG2 versus STAG2-WT cells
Genes (360): ABAT, ABHD10, ADAMTS10, ADAMTSL5, ADIPOR1, ADORA2B, AIFM3, ALG14, ALPK3, ANKRD44, AP1S1, AP2A1, AP4B1, APOO, ARFRP1, ARMC9, ASH2L, ATG4A, ATG5, ATOSB, ATP8B4, AVEN, B3GNT8, BCAS3, BCDIN3D, BPNT2, C22orf39, C8orf58, C8orf76, CALR, CASP8AP2, CBLB, CC2D1B, CCDC25, CCDC61, CCDC88A, CCM2, CCNF, CCT8, CD1C, CD209, CDC14B, CDON, CEMIP2, CEP70, CHCHD6, CITED2, COL15A1, COLGALT2, COPG2, COQ8A, COX16, COX5A, CPSF1, CR1, CSDE1, CSKMT, CTNS, CTSK, CXXC5, DBT, DCAF7, DCLRE1B, DDX39A, DEXI, DHX32, DHX58, DIP2A, DNAJA2, DYRK4, E2F3, EDEM1, EIF1B, EIF2B1, EMC10, EMSY, ENKD1, ENO3, EPOR, ERI3, ERP27, EXOC5, F3, FBP1, FBXL3, FBXO48, FKBP11, FKBP2, FLYWCH1, FN3KRP, FNTB, FOXK2, FSTL3, FYTTD1, GADD45B, GARNL3, GLB1L, GMPPA, GNAI1, GORAB, GPRASP3, GRAMD2B, GRM2, GSTM2, GTF2H2C, GTF2IRD2B, GTF3C5, H3C4, HAAO, HACD4, HDLBP, HLA-A, HNRNPD, HNRNPM, HPDL, HS3ST3A1, HYAL2, ICA1L, IGBP1, IPO13, IRF2BP2, ITGAL, JADE3, KATNA1, KCNAB3, KDM6A, KLF5, KLRC2, KMT5C, KPNA5, LANCL2, LCAT, LEMD2, LFNG, LILRB1, LIN54, LMBR1L, LPAR1, LRRK2, LSM1, LSM7, LYPD6B, LYPLAL1, LYSMD2, MAD2L1BP, MAPK7, MAPK8IP3, MARVELD2, MCEE, MED4, METRN, MIOS, MMACHC, MMD, MPDU1, MPP2, MRM2, MRPL15, MRPL55, MRPS7, MRRF, MVB12B, MXD4, MYO1F, NAA30, NAPG, NCOR2, NFKBIB, NIPSNAP3B, NLRX1, NOP2, NPY5R, NR2F2, NRF1, NSMCE1, NT5C3A, NTMT1, NUDT3, NUP93, OAZ2, OBI1, OCRL, OGDHL, PACSIN3, PAQR3, PARP6, PC, PDCD6IP, PFKFB3, PGBD2, PHF1, PIGM, PIGV, PIK3IP1, PIKFYVE, PLCXD1, PLD2, PLEC, PLEKHG3, PLEKHM3, PLOD1, POLR1E, PPIE, PPOX, PPP1R11, PPT2, PRIMPOL, PRLR, PRMT2IP, PRNP, PRR5, PRSS27, PSAT1, PYCR1, QARS1, RAB3GAP2, RAB40B, RABAC1, RASGRP4, RBM34, RELB, RFX3, RILPL2, RMDN2, RNF41, RPGRIP1L, RPL11, RPLP1, RSRC2, RTL5, RUBCN, RWDD4, S100A13, SCAF4, SCRN3, SEPTIN2, SFXN1, SGK3, SGTB, SH3BP2, SH3BP5L, SHROOM1, SLC10A7, SLC15A2, SLC16A7, SLC25A20, SLC25A22, SLC26A6, SLC29A4, SLC35D4, SLC35F2, SLC45A1, SLC45A3, SLC4A1AP, SLC4A4, SLF1, SLMAP, SMIM12, SMIM29, SMIM7, SMN2, SNED1, SNTB2, SNX25, SNX3, SPAG1, SPATA6, SPATC1L, SPECC1, SPEF2, SQOR, ST3GAL5, STAC, STARD3, STK17A, STK38, STOM, STRADA, STXBP6, SUSD6, SWI5, SYNC, SYNPO, SYNPO2, TAB3, TBC1D12, TBCA, TBCEL, TBX20, TCAIM, TEAD1, TESK1, TEX30, TGFA, THEM4, THRA, TIGD6, TIMM21, TIMM22, TJP2, TMC8, TMEM109, TMEM132A, TMEM144, TMEM147, TMEM161A, TMEM54, TMEM59, TNPO2, TRA2B, TRAPPC3, TRIM35, TRIM36, TRIM62, TRIM69, TRMT61A, TSHZ3, TSSC4, TTC21B, TTC33, TTC5, TTLL11, UBAP2, UBTD2, UCK2, UFL1, UMAD1, UQCC1, URB2, USP42, VCF2, VPS26C, VPS72, WDR4, WDR6, WT1, ZBED6, ZBED8L, ZBTB12, ZBTB22, ZC3H10, ZCCHC10, ZEB2, ZFP69B, ZFR, ZFYVE27, ZFYVE9, ZNF101, ZNF197, ZNF202, ZNF207, ZNF345, ZNF354B, ZNF527, ZNF614, ZNF804A, ZNF823, ZNF852, ZUP1, ZZEF1

Column: 12967_2020_2500_MOESM3_ESM.xlsx-Downregulated_2fold-Gene_name
Caption: a relatively large effect on overall gene expression with 24.5% of the active transcriptome (**3**)  Additional file 3: Table S2. Deregulated gene expression in ΔSTAG2 versus STAG2-WT cells
Genes (423): ABCA1, ACAP1, ACSL1, ADAMTS10, ADCY1, ADD3, ADGRA2, ADGRG5, ADRB2, AGPAT3, AHNAK, AK5, AKAP7, AKR1C3, ALOX5, AMOT, ANGPT1, ANKH, ANKRD33B, ANKRD36B, AOAH, AOPEP, AP1S2, APCDD1, ARHGAP44, ARHGEF3, ARID5B, ARL10, ARPP21, ARTN, ASAP2, ASGR2, ATP10A, B3GNT5, B3GNT7, B3GNT8, B4GALNT4, BAMBI, BARX1, BASP1, BCAR1, BCL2, BDH1, BDNF, BEND5, BEX1, BHLHE40, BMERB1, BMP2, BOC, BTBD6, C14orf132, C1orf21, C1orf226, C3orf52, CADM1, CAMK1, CAMK1D, CARMIL2, CASZ1, CCL2, CCND1, CCR2, CD109, CD163L1, CD1C, CD1D, CD209, CD44, CD70, CD86, CD93, CDA, CDC42EP3, CDH23, CDHR1, CDKL5, CDKN2B, CEACAM4, CFP, CHI3L1, CHST13, CHST2, CISH, CITED2, CLDN7, CNR1, COL23A1, CPM, CRIM1, CRISPLD2, CTSG, CTSL, CX3CR1, CXCL1, CXXC5, CYBB, CYP2S1, CYTH4, DAPK1, DCHS2, DEF6, DENND11, DGKG, DHCR24, DIPK1C, DIPK2A, DKK2, DLL1, DLL4, DLX2, DLX3, DNAH8, DPP4, DSEL, DUSP4, EBF1, EGLN1, ELANE, EMID1, ENC1, ENTREP2, EPAS1, EPB41L3, EPHB3, ERRFI1, ESR1, ETS1, EXPH5, FAM107B, FAM117A, FAM135B, FAM43A, FAR2, FAT1, FCGR2B, FCGR2C, FGD4, FGL2, FILIP1L, FN1, FRMD3, FRMD4A, FRY, FSTL4, GAB2, GCNT1, GIPC3, GLIS3, GNAI1, GNG2, GOT1, GPC3, GPR68, GPRASP2, GPRC5C, GRAMD2B, GYG2, HGF, HIPK2, HIVEP3, HLA-B, HOMER3, HPSE, HSH2D, HSPG2, HUNK, ICOSLG, ID2, ID3, IGFBP5, IGFBP7, IL13RA1, IL17RC, IL18R1, IL18RAP, IL2RG, INHBA, ITGA9, ITGAX, ITGB5, ITGB7, JAG2, JAZF1, KALRN, KANK1, KCND2, KCNMA1, KCNQ1, KCNS1, KCTD12, KLF15, KLF4, KLRC2, LANCL3, LGALS3, LHFPL6, LPAR1, LPL, LRP5, LRRC8C, LSP1, LTBP1, LYPD6, LYPD6B, LYZ, MAML2, MAML3, MAP3K5, MAP7, MARVELD2, MGAT4A, MLKL, MMP17, MMP9, MPP7, MPZL1, MRPL33, MS4A3, MST1, MVB12B, MVD, MX1, MYBPH, MYO1B, MYO1E, MYOF, NAV2, NDST3, NFE2, NGFR, NHSL2, NID1, NKD1, NMNAT3, NMUR1, NOL4L, NOS1AP, NOTCH2, NPY, NPY1R, NPY5R, NR2F2, NRG1, NRG4, NUAK1, NXF3, NXN, OAF, OAS1, OAS3, OBSL1, OCLN, ODAD2, OGDHL, OLFML2A, ONECUT2, P2RY1, PAQR8, PCDHB13, PCDHGA11, PCOLCE2, PCSK6, PDE3B, PDE4B, PDE7A, PDE9A, PDGFA, PDGFD, PDK3, PHACTR3, PID1, PILRA, PIM1, PITPNC1, PLXDC2, PPFIA2, PPFIBP1, PRAM1, PREX2, PRICKLE1, PRKCA, PRKCQ, PRLR, PRR16, PRSS12, PRTN3, PSTPIP2, PTAFR, PTGER3, PTGER4, PTGFRN, PTPN14, PTPRN2, RAB13, RAB27A, RAB27B, RAB44, RALGAPA2, RBKS, RBM47, RET, RGS12, RGS3, RHOU, RIN2, RNF125, RNF217, RNF24, RUNX3, S1PR3, SAMSN1, SCAI, SCUBE1, SDC2, SEMA3A, SEMA6A, SEPTIN3, SERPINB10, SERPINB9, SESN3, SH3BP5, SIGLEC7, SIPA1L1, SIRPA, SIRPB1, SLAIN1, SLC1A3, SLC39A8, SLC45A1, SLC6A6, SMAD1, SMYD3, SNX10, SOBP, SORL1, SPNS3, SPOCK1, SQLE, SRGAP1, SRGN, ST6GALNAC5, STAG2, STARD4, STC1, STOX2, SULF2, SYNGR1, SYNPO2, SYT2, TANC1, TBC1D8, TBC1D8B, TBXAS1, TCN1, TEAD3, TENM3, TENT5A, TENT5C, TFAP2C, TGFA, TGFBR1, THBS4, THSD4, THSD7A, TIMP3, TLR2, TLR4, TMEM215, TMEM229B, TMEM255A, TMEM266, TMEM47, TMEM65, TMOD1, TMT1B, TMTC2, TNFAIP8, TNFRSF11A, TNFRSF21, TNFSF14, TNR, TOX2, TP53INP2, TPK1, TPST1, TREM2, TRIB2, TRIM9, TSPAN14, TSPAN5, TUBA4A, TUBA8, TXK, UBASH3B, UBL4B, UNC5B, USP18, VAT1L, VAV3, WNT5A, XYLT1, ZEB1, ZFP3, ZFP36L2, ZNF100, ZNF28, ZNF320, ZNF354C, ZNF43, ZNF439, ZNF486, ZNF493, ZNF506, ZNF569, ZNF572, ZNF577, ZNF649, ZNF682, ZNF703, ZNF808, ZNF880, ZNF90

Column: 12967_2020_2500_MOESM3_ESM.xlsx-Upregulated_5fold-Gene_name
Caption: a relatively large effect on overall gene expression with 24.5% of the active transcriptome (**3**)  Additional file 3: Table S2. Deregulated gene expression in ΔSTAG2 versus STAG2-WT cells
Genes (11): BICC1, CD163, CFH, CSPG4, GPR183, IGF2BP1, KYNU, PCDH9, TGFBI, TP63, TSHZ1

Column: 12967_2020_2500_MOESM3_ESM.xlsx-Downregulated_5fold-Gene_ID
Caption: a relatively large effect on overall gene expression with 24.5% of the active transcriptome (**3**)  Additional file 3: Table S2. Deregulated gene expression in ΔSTAG2 versus STAG2-WT cells
Genes (77): ABAT, AP2A1, ASH2L, BPNT2, CALR, CCNF, COL15A1, CTSK, DDX39A, EIF1B, EMSY, ENO3, ERP27, FBP1, FKBP11, FNTB, GMPPA, GTF3C5, HDLBP, IRF2BP2, JADE3, KATNA1, KPNA5, LMBR1L, LYPLAL1, MED4, MMACHC, MRPS7, NAPG, NIPSNAP3B, NOP2, NR2F2, NT5C3A, NUDT3, NUP93, OBI1, PFKFB3, PLEKHG3, PLOD1, PPOX, PRIMPOL, PRLR, PRMT2IP, PYCR1, RPGRIP1L, RUBCN, SCAF4, SEPTIN2, SGK3, SGTB, SH3BP2, SLC15A2, SLC35D4, SLC45A3, SNX3, SPATC1L, STAC, TBCA, TCAIM, THEM4, TIGD6, TMEM147, TMEM161A, TRAPPC3, UBTD2, UMAD1, UQCC1, URB2, USP42, ZBTB12, ZEB2, ZFYVE9, ZNF101, ZNF197, ZNF345, ZNF804A, ZUP1

Column: 12967_2020_2500_MOESM3_ESM.xlsx-Downregulated_5fold-Gene_name
Caption: a relatively large effect on overall gene expression with 24.5% of the active transcriptome (**3**)  Additional file 3: Table S2. Deregulated gene expression in ΔSTAG2 versus STAG2-WT cells
Genes (83): ACAP1, AKR1C3, APCDD1, ARPP21, BEX1, BMP2, CADM1, CCND1, CD1D, CD86, CD93, CDC42EP3, CNR1, CRISPLD2, CXXC5, DIPK1C, DLL4, DLX3, EGLN1, ENC1, EPAS1, EPB41L3, FAM135B, FAT1, FGL2, FRMD4A, FRY, FSTL4, GCNT1, GOT1, HGF, HUNK, IL18R1, INHBA, KCND2, LSP1, LYZ, MAML2, MGAT4A, MMP9, MYOF, NFE2, NHSL2, NPY1R, NRG4, NXF3, PPFIA2, PRAM1, PRICKLE1, PRLR, PSTPIP2, PTGER3, RET, RNF125, S1PR3, SDC2, SEMA3A, SEMA6A, SERPINB10, SERPINB9, SNX10, SORL1, SRGAP1, ST6GALNAC5, STAG2, STC1, TBC1D8, TENM3, TENT5C, THSD7A, TIMP3, TPST1, TSPAN5, VAT1L, XYLT1, ZEB1, ZFP3, ZNF28, ZNF320, ZNF43, ZNF506, ZNF577, ZNF808
